Paper: PMC7987100
Gene lists read by software from the paper's tables and supplementary files (Rummagene). Names were converted to human gene symbols, whatever the organism studied; row order is not kept.

Column: 09aa92073ca2825e3fe8de6a.xlsx-human_DEGs-Unnamed_0
Caption: 14dpi and 28dpi, recapitulating the interferon-dependent phenotypes identified in COVID19 patients (Fig. 4A–B, S4A, **Table S3**)  Table S3. Distribution of Type I interferon responsive genes in SARS-CoV-2 infected lungs during the course of infection. Normalized counts for Type I interferon responsive genes within human DEGs are presented. For IFN-stimulated gene identification, http://www.interferome.org was used with parameters -In Vivo, Homo sapiens -fold change up 2 and down 2
Genes (264): ACE2, ADGRA2, ADGRL2, AEBP1, AFF3, AJUBA, AKAP12, AMOTL2, ANGPTL2, ANKRD13B, ANXA6, ARHGAP42, ARL17B, ARNT2, BAALC, BANK1, BICC1, BICD1, BLNK, BMERB1, BOC, BRSK1, C14orf132, CACNA1H, CALD1, CAV1, CAV2, CBX2, CCDC102A, CCN2, CD200, CD248, CDCA7, CDH2, CHN1, CIB2, CLDN11, CLIP3, CLMP, CNKSR2, CNTNAP1, COBLL1, COL16A1, COL1A2, COL27A1, COL3A1, COL4A2, COL5A1, COL5A3, COL6A3, CORO2B, CRMP1, CRYAB, CYP7B1, DAB2IP, DACH1, DBN1, DDR2, DENND2A, DENND5B, DKK3, DLG3, DNAH8, DNAJB1, DTX3, DUSP16, DZIP1, EBF1, EBF4, EDIL3, EFEMP2, EFNB2, EHD2, ELN, ENAH, EPS8L2, FAT1, FBLN1, FBLN5, FBN1, FGD1, FGF2, FKBP10, FLNC, FRAS1, FRMD6, FSCN1, FSTL1, FUBP1, GDF11, GJC1, GLCCI1, GNG11, GNG4, GPC1, GPR176, H2BC14, HES4, HMCN1, HOXB3, HSPA1B, HSPG2, HSPH1, HTRA1, HTRA3, IFI44L, IFITM1, IFITM3, IGFBP3, IL6, INPP5A, IRAG2, IRS1, ISG15, ITGA11, ITGBL1, JAM2, JCHAIN, KIAA0408, KIF26B, KLF12, KRT7, LAMA3, LAMB1, LBH, LMCD1, LMO7, LOXL2, LRP6, LRRC15, MAGED1, MAGI1, MAGI2, MAGI3, MAP1B, MAP2, MAP6, MARCKSL1, MCAM, MCC, MEIS2, MEIS3, MEST, MET, MEX3A, MLLT11, MOXD1, MTCL1, MXRA5, MXRA8, MYO1B, N4BP3, NBL1, NBPF26, NCALD, NCKAP1, NCOA3, NDN, NEO1, NES, NFATC4, NHERF2, NKD1, NKX2-1, NOVA2, NREP, NRSN2, NT5DC2, NT5E, NXN, OCIAD2, P3H4, PALM, PARD3B, PARD6G, PAWR, PBX1, PEG10, PFN2, PHLDB2, PIEZO2, PIKFYVE, PLEKHG1, PLS3, PLXNB1, POC5, PPA1, PTPRD, PTPRG, PTPRK, PTPRS, PUM3, PXDN, PYCR1, RAI14, RALGPS2, RARRES2, RASGRP3, RBMS3, RBPMS, RELN, RHOJ, ROS1, SALL2, SEMA3F, SERPINE2, SERPINF1, SFRP1, SFXN1, SGCB, SH3RF3, SIGLEC6, SIX5, SLC16A2, SLC25A23, SLC4A3, SLIT2, SMARCA1, SOX5, SOX7, SPATS2, SPEG, SPRY4, SPTBN1, STC2, STRBP, SULF1, SYNE2, SYNPO, SYNPO2, TANC1, TCF4, TEAD1, TEAD3, TENM2, TENM3, TET1, THSD1, THSD4, THY1, TMEM178B, TMEM204, TMEM47, TP63, TPM2, TRAF4, TRIM2, TTC39A, TXNDC5, TYRO3, USP18, VANGL2, WASF3, YAP1, ZC3H8, ZCCHC7, ZDBF2, ZEB1, ZFYVE9, ZNF33A, ZNF507, ZNF608, ZNF827, ZNRF1

Column: 6ad4de51eba0d11ed2799d33.xlsx-Table_2_IRS_genes-Unnamed_0
Caption: activation as top biological processes that are induced during SARS-CoV-2 infection in humanized mice (**Table S2**)  Table S2: Pathway analysis of mouse and human DEGs in SARS-CoV-2 infected lungs utilizing Gene Ontology(GO), Gene Set Enricment Analysis (GSEA) and Ingenuity pathway analysis platforms
Genes (90): ACE2, AKAP12, AMOTL2, ARHGAP42, ARNT2, BAALC, BLNK, CACNA1H, CAV2, CD200, CD248, CDCA7, COBLL1, COL27A1, COL3A1, COL4A2, CORO2B, CRMP1, CRYAB, DAB2IP, DDR2, DENND5B, DKK3, EDIL3, ELN, ENAH, FGF2, FLNC, FRAS1, FRMD6, GPR176, HES4, HSPA1B, HTRA1, IFI44L, IFITM1, IFITM3, IL6, IRAG2, IRS1, ISG15, KLF12, MAP1B, MAP2, MARCKSL1, MEST, MET, N4BP3, NCALD, NCKAP1, NCOA3, NKX2-1, NREP, NT5DC2, NT5E, PARD3B, PARD6G, PBX1, PFN2, PHLDB2, PLS3, POC5, PPA1, PTPRD, PTPRK, RAI14, RALGPS2, RASGRP3, RBMS3, RELN, SERPINE2, SFRP1, SLC25A23, SPTBN1, STC2, STRBP, SYNE2, SYNPO2, TCF4, TEAD1, TENM2, THSD1, TMEM47, TRAF4, TRIM2, TTC39A, TXNDC5, USP18, ZNF33A, ZNRF1
